Paper: PMC6138313
Source: Rummagene, which extracts columns of genes from supplementary tables. Genes are given as human symbols even where the study used another organism, and not in the table's order.

Column: tacs-22-1443493.nxml--Gene
Caption: statistical differences (P < 0.001), reconfirming the reliability of gene expression microarrays.As shown in **Table 2**  RT-PCR analysis of OSCC and neighboring tissueRACK1S100A8S100A9S100A7ARHGDIBANXA1ANXA2ANXA5CSTBCRYABSTMN1LGALS7EIF5ATAGLNSERPINB3
Genes (15): LGALS7 TAGLN SERPINB3 S100A9 CSTB STMN1 S100A8 ARHGDIB RACK1 ANXA1 S100A7 EIF5A ANXA5 ANXA2 CRYAB
